Paper: PMC5217602
Gene lists read by software from the paper's tables and supplementary files (Rummagene). Names were converted to human gene symbols, whatever the organism studied; row order is not kept.

Column: 12958_2016_221_MOESM1_ESM.xlsx-Table_S1-Table_S1_Gene_specific_primers_used_for_quantitative_Real-Time_PCR
Genes (11): CCND2, CYP11A1, CYP19A1, FSHR, HSD3B1, PCNA, PTGS2, PTX3, RGS2, RPLP0, VNN2

Column: 12958_2016_221_MOESM1_ESM.xlsx-Table_S3-Unnamed_1
Genes (1380): A2M, AACS, ABAT, ABCC3, ABCC9, ABCD1, ABHD12, ABHD12B, ABL2, ABTB3, ACAD10, ACAT2, ACE2, ACER2, ACHE, ACKR3, ACLY, ACSL1, ACSL6, ACSS1, ACSS2, ACSS3, ACTA2, ADAM12, ADAM8, ADAMTS1, ADAMTS10, ADAMTS12, ADAMTS14, ADAMTS17, ADAMTS20, ADAMTSL1, ADCY1, ADCY6, ADCYAP1, ADGRA1, ADGRA2, ADGRL4, ADGRV1, AEBP1, AGAP3, AGBL5, AGMO, AGTR1, AHSG, AIF1L, AIG1, AJUBA, AK1, AK3, AK5, AKAP12, ALDH1A1, ALDH1L2, ALDH8A1, ALDOB, ALDOC, ALPL, AMPD2, ANGEL1, ANGPT2, ANGPTL2, ANGPTL4, ANK3, ANKRD1, ANKRD44, ANKRD45, ANKRD52, ANLN, ANO3, APLN, APLP1, APOA1, APOD, APOLD1, AR, ARHGAP11A, ARHGAP18, ARHGAP19, ARHGAP6, ARHGDIB, ARHGEF25, ARHGEF28, ARHGEF39, ARK2C, ARL4C, ARMC2, ARRB1, ARRDC2, ARRDC4, ARSA, ARSI, ARSK, ASB13, ASB15, ASB16, ASCC1, ASF1B, ASPM, ASPN, ATAD2, ATF3, ATF4, ATOH8, ATP1B2, ATP2B3, ATP4B, AURKA, AURKB, AXDND1, B3GALT2, B3GNT9, B4GALNT1, BACH2, BAG2, BANK1, BARD1, BASP1, BCAM, BCAS3, BCAT1, BCAT2, BCL2, BCL3, BDH1, BDNF, BEAN1, BEND5, BEX2, BGN, BHLHE40, BHLHE41, BICC1, BICDL1, BMAL1, BMAL2, BMP4, BMP6, BNIP3, BRCA1, BRCA2, BRIP1, BTBD3, BTBD6, BTBD8, BUB1, BUB1B, C1QTNF3, C1R, C1RL, C1S, C2CD4B, C5AR2, CA10, CA13, CA14, CA2, CA5B, CA9, CABLES2, CABP1, CABYR, CADM1, CADM4, CALB1, CALHM2, CAMK1, CAMK1D, CAMK1G, CAMK2G, CAMKK2, CAMKMT, CAP2, CAPG, CARD6, CARHSP1, CASP4, CASP8, CASP8AP2, CAVIN1, CAVIN3, CBS, CBX6, CCDC158, CCDC3, CCN2, CCNA2, CCNB1, CCNB3, CCND1, CCNF, CD36, CD44, CD55, CD83, CDA, CDC20, CDC25B, CDC42EP1, CDC6, CDC7, CDCA3, CDH12, CDH17, CDH7, CDH8, CDK1, CDK14, CDK20, CDKN1C, CDKN2B, CDKN2C, CDKN2D, CDKN3, CEBPG, CENPA, CENPE, CENPF, CENPN, CENPO, CENPT, CENPW, CEP170B, CEP43, CEP97, CERS6, CGN, CHAC1, CHKA, CHL1, CHN1, CHODL, CHRNA2, CHRNA3, CHRNA7, CHRNB1, CHRNE, CHST8, CIDEB, CILK1, CIT, CITED1, CKAP2, CKAP2L, CLCN4, CLCN6, CLDN5, CLEC12B, CLEC14A, CLIC1, CLIC2, CLIP1, CLSTN2, CLTRN, CLUL1, CMBL, CMPK2, CNIH3, CNNM2, CNOT6, CNTN5, CNTNAP1, CNTNAP2, COA8, COL15A1, COL18A1, COL1A1, COL4A1, COL5A1, COL6A1, COL6A3, COLGALT2, COMMD6, CORIN, COXFA4L2, CPED1, CPNE4, CPNE7, CPNE8, CPT1A, CPT1B, CPXM1, CPZ, CRABP2, CREB3L1, CREG2, CRMP1, CRYBB1, CSF1, CSPG4, CSPG5, CSRNP3, CSRP2, CSTB, CTH, CTTNBP2, CWC27, CXADR, CXCR4, CYB5D1, CYFIP2, CYP19A1, CYP4A11, CYP51A1, CYRIA, CYTIP, DAAM2, DAB2, DACT1, DAPP1, DBNDD2, DCHS1, DCLRE1B, DCT, DCXR, DDAH1, DDIT3, DDIT4, DDIT4L, DDR2, DDT, DENND11, DENND1A, DEPDC1, DEPDC5, DGKH, DGKK, DHH, DHODH, DHRS3, DHRS9, DHX29, DIAPH3, DLC1, DLGAP5, DLL1, DNER, DOC2B, DOCK11, DOCK3, DOCK4, DPF3, DPP6, DPT, DPYD, DRAM2, DSEL, DTX3L, DTX4, DUS3L, DUSP10, DUSP4, DUSP7, DYRK3, DZANK1, E2F1, ECI1, ECM2, EDEM1, EDNRB, EEPD1, EFCAB7, EFNB2, EGLN1, EGLN3, EGR1, EGR2, EHD3, EHHADH, EIF4EBP1, EMP1, EMP3, ENC1, ENKUR, ENPP1, ENPP5, EPB41L3, EPHA3, EPHA4, EPHX1, EPHX2, EPS8, ERAP2, EREG, ERO1A, ERRFI1, ESCO2, ESPL1, ETFBKMT, ETNK2, ETV1, EXO1, EXO5, EXOSC10, EZH2, F2RL1, F3, F5, FABP3, FABP5, FABP7, FAH, FAIM2, FAM107A, FAM107B, FAM111B, FAM151B, FAM163A, FAM167A, FAM171B, FAM174B, FAM227A, FAM43A, FAM53C, FANCB, FANCD2, FANCI, FANK1, FAR2, FASN, FASTKD2, FAT4, FBLN1, FBP1, FBXO47, FBXW7, FCGRT, FEZ1, FGD5, FGF11, FGF13, FGF18, FGF2, FGF23, FGF9, FGL2, FGR, FHL5, FHOD3, FIG4, FIGN, FJX1, FLOT1, FMO4, FMO5, FMOD, FN1, FNDC4, FOXL2, FOXO4, FRMD4A, FRRS1, FSD1, FSD1L, FSHR, FST, FSTL3, FSTL4, FXYD1, FZD8, G0S2, G3BP1, GABBR2, GABRE, GADD45A, GADD45B, GAL, GALE, GALM, GALNT1, GALNT12, GAS2L3, GAS6, GBE1, GCAT, GCLC, GCNT2, GCNT4, GDNF, GFI1, GFRA2, GFRA4, GINS3, GINS4, GLIPR1, GLIPR2, GMNC, GNAL, GNE, GNG4, GOLM1, GPCPD1, GPD1L, GPD2, GPR162, GPR176, GPR183, GPR27, GPR39, GPR50, GPR68, GPR83, GPRC5B, GPRIN3, GPT2, GPX7, GRAMD1B, GRB10, GRB14, GREM1, GRIA1, GRIA3, GRK4, GRK5, GSAP, GSDME, GSTA5, GSTM1, GSTM2, GTF2IRD1, GTPBP2, GTSE1, GUCY2C, GXYLT2, GYG2, GYS1, H1-0, H1-2, H1-3, H2AC12, H2AC14, H2AC21, H2AC6, H2AC7, H2BC15, H2BC21, HBEGF, HBM, HBZ, HDAC11, HDAC8, HEBP1, HEG1, HERC5, HERC6, HES4, HHAT, HILPDA, HIPK4, HJURP, HK2, HMGCR, HMGN2, HMMR, HNRNPM, HOPX, HOXA4, HOXC4, HOXC6, HOXC8, HOXD8, HPCAL1, HPGDS, HSD11B1, HSD17B1, HSD17B12, HSD17B7, HSPA1A, HSPA4L, HSPH1, HTR1F, HTRA3, HYI, IBSP, ICE2, ICOSLG, ID1, ID3, IFI27, IFI30, IFI6, IFIT1, IFITM3, IFITM5, IFT46, IFT70A, IFT74, IFT80, IFT81, IGDCC4, IGF2, IGF2BP2, IGFBP3, IGFBP4, IKZF3, IL10RA, IL1RN, IL33, IL4R, IMPA2, INHA, INHBA, INPP4B, INSIG1, INSL3, INSYN2A, IQGAP3, IQSEC1, IRAK3, IRF1, ITFG2, ITGA1, ITGA11, ITGA4, ITGA6, ITGA8, ITIH4, ITPK1, ITPKA, JAG1, JAKMIP1, JAM2, JMY, JPH1, JUNB, JUND, KANK1, KBTBD4, KCNAB1, KCND2, KCND3, KCNE3, KCNG3, KCNJ2, KCNK13, KCNK3, KCNMA1, KCTD12, KCTD15, KCTD16, KDM1B, KHDRBS3, KIAA0319, KIAA0408, KIAA1217, KIF11, KIF15, KIF18A, KIF1A, KIF20A, KIF22, KIF23, KIF24, KIF2C, KIF4A, KIRREL2, KLF6, KLHDC9, KLHL36, KLHL40, KNL1, KNTC1, KRT18, KRT8, LANCL3, LBH, LDHA, LDLR, LDLRAD3, LGALS3, LGMN, LGR4, LGR5, LHCGR, LIAS, LIF, LIMA1, LIMS2, LINGO2, LIPE, LMCD1, LMNB1, LMO2, LMO7, LONRF1, LOX, LOXL1, LOXL2, LOXL4, LPAR1, LPCAT2, LPIN1, LPL, LRCH1, LRRC1, LRRC40, LRRC49, LRRC71, LRRC8A, LRRFIP1, LRRN3, LSAMP, LTB4R, LTBP1, LTC4S, LYVE1, MADD, MAML3, MAN1C1, MAOB, MAP1A, MAP2K5, MAP3K13, MAP3K5, MAP3K8, MAP3K9, MAP4K2, MAPK13, MARCHF11, MARCHF3, MARCHF8, MARVELD2, MASTL, MATN2, MBNL3, MBOAT2, MCM3, MCM4, MCM5, MDGA1, ME3, MEF2C, MELK, MERTK, METAP1D, METRNL, METTL23, MFAP2, MFSD2A, MFSD6, MGST1, MIF, MIS18BP1, MITF, MKI67, MKKS, MLF1, MMP2, MMP9, MMS22L, MNS1, MOB2, MOB3B, MOSPD1, MOV10, MOXD1, MPC1, MPI, MPV17L, MPZL3, MRAP, MRPL45, MRPS14, MSANTD3, MSH2, MSMB, MSTN, MT1E, MT2A, MTARC2, MTCL3, MTFR2, MTHFD1L, MTHFD2, MTIF2, MTX3, MVD, MX1, MXI1, MXRA5, MYB, MYBL2, MYCN, MYH11, MYO10, MYO1B, MYO1E, MYO5C, MYOCD, NAALAD2, NAB2, NALCN, NAMPT, NAP1L5, NAPEPLD, NCALD, NCAPD2, NCAPG, NCAPG2, NCAPH, NDC80, NDNF, NDP, NDRG1, NDST3, NDUFAF7, NECTIN1, NEDD9, NEGR1, NEK2, NEK9, NELL2, NEMP1, NEU3, NFIL3, NFRKB, NFYB, NHSL2, NIBAN1, NIBAN2, NKAIN3, NKIRAS2, NLGN1, NLGN2, NMB, NOLC1, NOXRED1, NPB, NPHP3, NPPC, NPTX2, NPY1R, NQO1, NR0B2, NR1H4, NR3C1, NR4A1, NRG1, NRN1, NRP2, NT5C2, NTN4, NUDT10, NUDT13, NUDT4, NUF2, NUSAP1, NYNRIN, OAZ2, ODF2L, OLFM3, OLFML2B, OMD, ORAI2, ORC1, ORC3, ORC5, ORM1, ORMDL3, OSCP1, OXT, P2RY1, P4HA3, PABPC1L, PAFAH1B3, PAG1, PAK6, PANK3, PANX1, PAPPA, PAQR3, PAQR7, PAQR9, PARM1, PARP9, PARPBP, PBK, PBXIP1, PCDH11Y, PCDH15, PCDH19, PCDHB5, PCK2, PCLAF, PCSK1, PCYT2, PDE10A, PDE4C, PDE5A, PDE7B, PDE8B, PDGFA, PDGFRB, PDGFRL, PDK1, PDLIM3, PDRG1, PEX3, PFKFB3, PFKL, PFKP, PGF, PGP, PHIP, PHKB, PHLDB2, PHYHIP, PI15, PID1, PIGN, PIH1D1, PIH1D2, PIK3CD, PIK3CG, PIK3R1, PIK3R3, PIM1, PIMREG, PINX1, PIRT, PKD2L1, PKIA, PKIB, PLA2G3, PLAUR, PLCL1, PLCXD3, PLD1, PLEKHA5, PLEKHA7, PLEKHG2, PLEKHG3, PLK1, PLK4, PLN, PLPP2, PLPP3, PLPP7, PLXDC2, PLXNA2, PLXNB3, PLXND1, PMAIP1, PMEPA1, PMP22, PMVK, PNPLA1, POC1A, PODXL2, POFUT4, POLE, POLE2, POLK, POLQ, POLR3F, PPM1N, PPP1R14A, PPP1R3B, PPP1R3C, PPP1R9A, PRC1, PRDM1, PRDX5, PREX1, PRKAG3, PRKAR2B, PRKCB, PRKD1, PRKD2, PRKX, PROKR2, PRORP, PROSER1, PRR11, PRR14L, PRR15, PRR5L, PRSS23, PRSS35, PRUNE2, PSAT1, PSPH, PSRC1, PTGER2, PTGER3, PTGES, PTGFR, PTGFRN, PTGIS, PTGR1, PTPN5, PTPRN, PTPRR, PTPRU, PTX3, PUS10, PWWP3B, PXDC1, PYCR1, QRFPR, QSOX1, RAB29, RAB33A, RAB3C, RACGAP1, RAD51, RAI14, RAMP1, RANBP3L, RARRES1, RARS2, RASEF, RASGRF2, RASGRP1, RASL11B, RBM24, RBM43, RBPMS, RCAN1, RCL1, RCN3, RDM1, REL, RELL1, RELN, RENBP, REV3L, RFX5, RGCC, RGL1, RGMB, RGN, RGS1, RGS2, RGS4, RGS7, RGS7BP, RHBDD1, RHBDF2, RHBDL1, RHBDL2, RHNO1, RHOD, RIF1, RIGI, RILPL1, RIMBP2, RIN2, RIPK4, RIPOR2, RNASET2, RND3, RNF11, RNF122, RNF125, RNF144A, RNF157, RNF19B, RNF213, RNF24, RNPC3, ROBO2, RORA, RPS26, RRAD, RRM2, RTN4IP1, RUMY1, RUNX2, RYR1, RYR2, S100A13, S100A4, S1PR3, SACK1A, SACK1D, SAMD9, SAMHD1, SAT1, SAT2, SBNO2, SCAI, SCG2, SCN1B, SCN2A, SDC1, SDC4, SEC14L2, SEL1L3, SELENOP, SEMA3C, SEMA3D, SEMA3F, SEMA5A, SEMA7A, SEPTIN3, SEPTIN5, SERINC2, SERPINB5, SERPINB8, SERPINE1, SERPINE2, SERPINF1, SERPING1, SERPINI1, SESN2, SESN3, SETBP1, SFRP1, SFT2D2, SGO1, SGO2, SH2B2, SH3PXD2B, SHC3, SHISA4, SHISAL2A, SHOX2, SIRPA, SKA1, SKA3, SKP2, SLC12A3, SLC13A3, SLC16A14, SLC16A3, SLC16A6, SLC17A9, SLC1A4, SLC1A5, SLC25A1, SLC25A20, SLC28A2, SLC2A1, SLC2A3, SLC2A4, SLC30A10, SLC35B4, SLC35F1, SLC35G2, SLC36A4, SLC38A4, SLC38A5, SLC38A9, SLC39A13, SLC43A2, SLC43A3, SLC44A3, SLC49A4, SLC4A3, SLC4A4, SLC4A7, SLC5A6, SLC6A6, SLC6A9, SLC7A1, SLC7A11, SLC7A5, SLC7A6, SLC9A7, SLCO2A1, SLCO4A1, SLCO4C1, SLIT3, SMAD7, SMC1A, SMC2, SMC4, SMC6, SMG5, SMYD2, SNAP25, SNAP91, SNRNP25, SNTB1, SNTB2, SNX7, SOX6, SOX9, SP140, SPAG5, SPATA6L, SPC25, SPINT1, SPOCK2, SPON2, SPRY1, SPRY3, SPRY4, SPRYD3, SPTLC3, SRD5A1, SRGN, SRPX2, SSPN, SST, SSTR1, ST3GAL6, ST8SIA2, ST8SIA4, STAMBPL1, STARD10, STARD13, STC2, STIL, STK26, STK39, STX3, STXBP6, STYXL1, SULF1, SULT4A1, SUOX, SUSD4, SV2A, SV2B, SVIL, SYN3, SYNE1, SYNPO2, SYT12, SYT17, SYTL2, SYTL4, TAC3, TACC3, TAF9B, TAGLN, TAMALIN, TBC1D13, TBC1D4, TBC1D8, TBL2, TBPL1, TCEA3, TCP11L1, TDRKH, TEX15, TF, TFCP2L1, TFR2, TGFB1, TGFBI, TGM2, THEM4, THOC1, THRB, THY1, TIAM1, TICAM2, TICRR, TIGD2, TIMP3, TINAGL1, TKTL1, TLCD3A, TLL2, TLR1, TLR3, TLR6, TM7SF2, TMCC3, TMEM106C, TMEM119, TMEM150C, TMEM204, TMEM220, TMEM229B, TMEM255A, TMEM26, TMEM37, TMEM45A, TMEM52, TMEM62, TMEM97, TMPO, TMTC4, TNC, TNFAIP8, TNFRSF10A, TNFRSF10D, TNFRSF1B, TNFRSF21, TNFRSF8, TNFSF18, TNFSF4, TNIK, TNIP1, TOM1L1, TOP2A, TP53BP1, TP53INP1, TPST1, TPST2, TPX2, TRIB2, TRIB3, TRIM21, TRIM26, TRIM36, TRIM59, TRNAU1AP, TROAP, TRPC3, TRPC4, TRPC5, TRPM2, TSKU, TSNAX, TSPAN12, TSPAN13, TSPAN15, TSPAN18, TSPAN19, TTLL4, TTPAL, TUBB2B, TWIST1, TXNIP, TXNRD1, UBE2C, UBE3D, UBR2, UCP2, UFSP1, UHMK1, UHRF1, UNC5C, UNG, UPP1, URB2, USP40, USP53, VASH2, VDR, VEGFA, VILL, VLDLR, VNN1, VNN2, VPS45, VSNL1, VSTM4, WDR35, WDR77, WNT11, WNT2B, WSCD1, WWC1, WWC2, WWTR1, XDH, XK, XRCC5, XYLT1, YPEL3, ZBTB1, ZBTB16, ZC3HAV1, ZEB1, ZHX1, ZHX3, ZMAT3, ZMYM4, ZMYND12, ZNF106, ZNF174, ZNF214, ZNF365, ZNF391, ZNF395, ZNF432, ZNF462, ZNF518A, ZNF564, ZNF704, ZNF827, ZPBP2, ZPR1, ZRANB2

Column: 12958_2016_221_MOESM1_ESM.xlsx-Table_S4-Unnamed_1
Genes (262): ABCD1, ACSS3, ADAM12, ADAMTS1, ADGRL4, AGTR1, AHSG, AIG1, ALDOC, ASB15, ASF1B, ASPM, ATAD2, ATP4B, AURKA, AURKB, BASP1, BCAS3, BCL2, BCL3, BDH1, BEX2, BRCA1, BUB1, BUB1B, CA13, CABYR, CADM1, CAPG, CASP8AP2, CBS, CBX6, CCDC3, CCN2, CCNA2, CCNB1, CCNF, CD36, CD83, CDC20, CDC25B, CDC6, CDCA3, CDH17, CDK1, CDKN1C, CDKN2C, CENPF, CENPN, CENPO, CENPT, CGN, CHAC1, CHKA, CKAP2, CKAP2L, CLEC14A, CMBL, CNNM2, COL4A1, COLGALT2, COXFA4L2, CPNE7, CPT1A, CPT1B, CSPG4, CSTB, CYFIP2, CYP19A1, DACT1, DBNDD2, DDIT4, DDIT4L, DDT, DNER, DPYD, EEPD1, EGR1, ENPP5, EPHX2, ERO1A, ESPL1, ETNK2, EXOSC10, EZH2, FANCI, FBLN1, FBXW7, FMO5, FN1, FSHR, FZD8, G0S2, G3BP1, GAL, GCLC, GINS3, GLIPR2, GPCPD1, GPRC5B, GPX7, GRIA3, GRK5, GSTM1, GUCY2C, HDAC11, HEBP1, HEG1, HHAT, HJURP, HMGN2, HMMR, HSD11B1, HSD17B1, ID3, IGF2, IGFBP3, IGFBP4, INHBA, ITGA4, ITPKA, JAG1, JUNB, KCNMA1, KIF20A, KIF22, KIF23, KIF24, KIF2C, KIF4A, KLF6, KNTC1, LGALS3, LHCGR, LMCD1, LMNB1, LMO7, LRRFIP1, MAOB, MCM3, MCM4, MCM5, MELK, MFSD6, MIF, MPC1, MPI, MRPL45, MT2A, MTHFD1L, NAB2, NCAPD2, NCAPG, NCAPG2, NCAPH, NDC80, NDP, NDRG1, NEDD9, NELL2, NEU3, NFIL3, NIBAN1, NKIRAS2, NMB, NT5C2, NUDT10, NUSAP1, P4HA3, PDE8B, PGF, PID1, PIH1D1, PKIB, PLK1, PLK4, PLPP2, POLE2, PRC1, PRR15, PRSS35, PRUNE2, PSRC1, PTGES, PTGFRN, PTX3, QSOX1, RACGAP1, RARS2, RBM24, RBM43, RBPMS, RCAN1, RELL1, RFX5, RGS2, RIGI, RND3, RNF11, RNF19B, ROBO2, RRAD, RRM2, RYR2, SACK1D, SAMHD1, SAT1, SAT2, SCG2, SDC4, SERPINB8, SERPINE1, SERPING1, SERPINI1, SGO1, SGO2, SKA1, SKA3, SLC16A6, SLC25A20, SLC35G2, SLC43A2, SLC4A7, SMC2, SMC4, SNRNP25, SNX7, SPAG5, SPOCK2, SRGN, ST3GAL6, STIL, SUSD4, SVIL, TACC3, TBC1D13, TBC1D4, TCEA3, TFR2, TMEM37, TMEM45A, TNC, TNIK, TOM1L1, TOP2A, TP53INP1, TPX2, TRIB2, TRNAU1AP, TROAP, TRPC3, TSPAN13, TXNRD1, UBE2C, UHRF1, UNG, USP40, VNN2, WWC2, ZBTB16, ZHX1, ZNF462

Column: 12958_2016_221_MOESM1_ESM.xlsx-Table_S6-Table_S6_Upstream_regulators_affected_in_bovine_GC_cultured_at_high_vs_normal_density_identified_by_IPA_p_0_001
Genes (368): ABCB4, ACACB, ACTB, ACVRL1, ADCYAP1, ADIPOQ, ADRA1A, ADRA1B, ADRA1D, AGER, AGT, AHR, AKR1B1, AKT1, ALDH1A2, ALDH2, APOE, APP, AR, AREG, ASCL2, ATF3, ATF4, ATP7B, BCL6, BDNF, BMP15, BMP2, BMP6, BMP7, BMPR1B, BNIP3L, BRCA1, BRD2, BRD4, BSCL2, CCN2, CCN5, CCND1, CCNE1, CD38, CD40LG, CD44, CDC27, CDCA7L, CDH1, CDK4, CDKN1A, CDKN2A, CEBPA, CEBPB, CETP, CGA, CHI3L1, CKS2, CLDN7, CLOCK, COL18A1, COMMD1, CR1L, CREB1, CREBBP, CREM, CSF2, CTNNB1, CXCR4, DACH1, DCN, DICER1, DKK1, DLK1, DMD, DPP4, E2F1, E2F2, E2F3, E2F4, E2F5, E2F6, E2F7, E2F8, EDN1, EGF, EGFR, EGR1, EIF2AK2, EIF2AK3, EIF2AK4, EIF2B1, ENG, EP300, EP400, EPAS1, ERBB2, ERBB3, ERBB4, ESR1, ESR2, ESRRA, F2, F2R, F7, FADD, FANCC, FAS, FBN1, FGF19, FGF2, FGF21, FGFR2, FN1, FOS, FOSL1, FOXA2, FOXC2, FOXM1, FOXO1, FOXO3, FOXO4, FOXP3, FSHB, GATA1, GATA4, GCG, GDF2, GDF9, GH1, GLI1, GNA12, GNA15, GPD1, HBEGF, HDAC1, HDAC4, HDGF, HGF, HIC1, HIF1A, HIF1AN, HMGA1, HNF1B, HNF4A, HOXA10, HOXD3, HRAS, HTT, ID2, ID3, IDH1, IFNA2, IFNG, IFNL1, IGF1, IGF1R, IGF2, IGFBP2, IGFBP5, IKBKB, IL10RA, IL13, IL1A, IL1B, IL1RN, IL4, IL5, IL6, IL6R, INHA, INHBA, INS, INSIG1, INSR, IRS1, ISG15, ITGAV, ITGB3, JUN, JUNB, JUND, KDM5B, KLF15, KLF2, KLF4, KLF5, KMT2E, KRAS, LATS2, LEP, LEPR, LIPE, LPL, LPXN, LRPAP1, MACROH2A1, MAFF, MAFK, MAP2K1, MAP3K1, MAPK1, MAPK14, MAPK8, MAPK9, MAX, MECP2, MED1, MEDAG, MET, MGP, MITF, MMP1, MTA1, MTPN, MYBL2, MYC, MYOC, NCOA3, NDUFA13, NEDD9, NELFB, NEUROG1, NFKBIA, NFYA, NFYB, NGF, NKX2-3, NKX6-1, NOTCH1, NOTCH3, NPPB, NR0B1, NR0B2, NR1I2, NR3C1, NR3C2, NR4A1, NR4A2, NR4A3, NRAS, NREP, NRG1, NTRK1, NTRK2, NUPR1, OGA, OSM, PBRM1, PDLIM2, PDX1, PGF, PGR, PIAS1, PIAS2, PIK3R1, PIN1, PKM, PKN1, PLA2G6, PLAT, POR, POSTN, POU2F1, PPARA, PPARD, PPARG, PPARGC1A, PPP1R15A, PPP3CA, PRKAA1, PRKAA2, PRKAG3, PRKCA, PRKCE, PRKG1, PRL, PTEN, PTGER2, PTGER4, PTGS1, PTH, PTHLH, PTK2, RABL6, RAF1, RARA, RASSF1, RB1, RBL1, RBL2, RBPJ, RBX1, RELA, RET, RHOA, RNF111, RNF31, RRP1B, RUNX2, RXRA, S100A6, SBDS, SCAP, SCD, SEMA7A, SIN3B, SLC25A13, SMAD1, SMAD3, SMAD4, SMAD5, SMAD7, SMARCA4, SMARCB1, SMARCE1, SMOC2, SNAI2, SND1, SOX4, SP1, SP3, SPARC, SREBF1, SREBF2, SRF, SRSF2, STAT3, STAT4, STAT6, STK11, STX2, SUMO2, SYVN1, TAF4, TAF4B, TBX2, TCF3, TFDP1, TFRC, TGFB1, TGFB2, TGFB3, TGFBR1, TGFBR2, TGM2, THRA, TIMP1, TLR3, TNF, TNFSF11, TP53, TP63, TP73, TREM1, TRIB3, TRPS1, TWIST1, VDR, VEGFA, VHL, VTN, WNT3A, WT1, WWTR1, XDH, YAP1, YBX1, YY1, ZBTB17, ZNF217

Column: 12958_2016_221_MOESM1_ESM.xlsx-Table_S7-Unnamed_1
Genes (92): A2M, ABHD12, ACAT2, ACLY, ACSS2, ANKRD1, ARRDC4, ATF4, BHLHE40, BNIP3, CCN2, CD55, COL5A1, COXFA4L2, CRABP2, CSTB, CYP51A1, DAB2, DSEL, EGLN1, ENC1, ENPP5, EXOSC10, FABP3, FAM171B, FASN, FN1, FST, FSTL3, GALM, GCLC, GOLM1, GPRC5B, GPX7, GRIA3, GSTM1, GSTM2, H2AC14, HEG1, HK2, HMGCR, HSD17B12, IFI6, INHBA, INSIG1, LDHA, LDLR, LGR4, LTBP1, MGST1, MYO1B, NDRG1, NIBAN1, NUDT10, ODF2L, OXT, PARM1, PDK1, PFKL, PFKP, PGP, PIK3R1, PKIA, PLD1, PLPP7, PLXDC2, PLXNA2, PRKAR2B, QSOX1, RND3, RNF11, SAT1, SDC4, SERPINE1, SERPINE2, SH3PXD2B, SLC25A1, SLC2A1, SLC2A3, SLC43A2, SMC6, SRGN, SUOX, TIMP3, TM7SF2, TMEM45A, TMEM97, TP53INP1, TRIB2, TXNIP, USP53, VEGFA

Column: 12958_2016_221_MOESM1_ESM.xlsx-Table_S8-Table_S8_putative_upstream_regulators_of_cluster_1_identified_by_IPA_p_0_001
Genes (126): ABCA1, ACACA, ACACB, ACE, ACE2, ACLY, ADIPOQ, AGT, AGTR1, AKT1, APOE, APP, ARNT, ATP1A1, ATP7B, BRD2, CD38, CEBPA, COMMD1, CPE, CREB1, CYP7A1, DCN, EGFR, EPAS1, FBN1, FGF19, FGF21, FOXO1, FOXO4, GCG, GH1, HGF, HIF1A, HIF1AN, HMGA1, HNF1A, HTT, IDH1, IFNG, IGF1, IL1A, IL1B, IL4, IL5, INHA, INHBA, INS, INSIG1, INSIG2, INSR, IRS1, IRS2, JUNB, KDM8, KLF2, LEP, LEPR, MAP2K1, MAPK14, MAX, MBTPS1, MLX, MLXIP, MLXIPL, MTOR, MYC, MYCN, NEDD9, NFE2L2, NFKBIA, NPPB, NR0B2, NR3C1, NRG1, NUPR1, OSM, PDE3B, PIK3R1, PINK1, PKM, PLAGL2, POR, PPARA, PPARG, PPARGC1A, PPP2R2A, PPP2R5B, PRKAA2, PRKCA, PTH, RAF1, RASSF1, RETN, RNF139, RORA, RXRA, SCAP, SERPINA3, SLC3A2, SMAD2, SMAD3, SMAD7, SOAT1, SOX2, SP1, SREBF1, SREBF2, SRF, STAT3, STAT4, SYVN1, TAF4B, TCOF1, TGFB1, TGFBR1, TGFBR2, THRSP, TNF, TP53, TSC2, USF1, VHL, WNT3A, XDH, ZBTB20
